Paper: PMC6699251
Gene lists read by software from the paper's tables and supplementary files (Rummagene). Names were converted to human gene symbols, whatever the organism studied; row order is not kept.

Column: main.nxml--Gene_name
Caption: LMO2 and CTNND2 were down-regulated and SND1, CNTTA2, and TLX1 were up-regulated in CIMP-H2. **Table 6**  Oncogenes With Significantly Higher Methylation Within the Body of the GeneGeneLMO2CTNND2SND1CTNNA2TLX1PREX2RSPO3RETLMO1FLT3CACNA1DWWTR1CHST11PAX3FLT4CXCR4TLX3TAL1SIX1HOXC11OLIG2MYOD1ZEB1HOXC13ZNF521SMOGATA2NR4A3
Genes (21): AKAP12, CADM2, CDO1, CHFR, CXCL12, DUSP26, ECRG4, EPB41L3, IKZF1, IRF4, LIFR, MAL, NDRG4, PCDH9, SCUBE2, SFRP1, SLIT2, TMEFF2, UCHL1, ZBTB16, ZFP82

Column: main.nxml--CIMP-H1
Genes (27): BCL2, CACNA1D, CHST11, CTNNA2, CTNND2, FEV, FLT3, GATA2, HOXC13, KIT, LMO1, LMO2, MYOD1, NR4A3, OLIG2, PAX3, PREX2, RSPO3, SALL4, SIX1, SMO, SND1, TAL1, TLX1, TLX3, ZEB1, ZNF521

Column: main.nxml--Unnamed_3
Genes (28): CACNA1D, CHST11, CTNNA2, CTNND2, CXCR4, FLT3, FLT4, GATA2, HOXC11, HOXC13, LMO1, LMO2, MYOD1, NR4A3, OLIG2, PAX3, PREX2, RET, RSPO3, SIX1, SMO, SND1, TAL1, TLX1, TLX3, WWTR1, ZEB1, ZNF521
